Paper: PMC3746255
Gene lists read by software from the paper's tables and supplementary files (Rummagene). Names were converted to human gene symbols, whatever the organism studied; row order is not kept.

Column: ejhg2012279a.nxml--Gene
Caption: using 38 DNA samples from patients with known CNMs previously identified by other techniques (**Table 3**)  Exonic copy-number mutations (CNMs) in DMD, SGs, CFTR, CDKL5, DCX, LIS1, KAL and F8 genes used to validate the custom CGH arrayDMDSGCGSGCACFTRCDKL5DCXLIS1 (Pafah1b1)KAL1F8
Genes (8): ANOS1 CDKL5 CFTR DCX DMD F8 SGCA SGCG
